Paper: PMC3721474
Gene lists read by software from the paper's tables and supplementary files (Rummagene). Names were converted to human gene symbols, whatever the organism studied; row order is not kept.

Column: emmm0005-0999-SD5.xlsx-Sheet1-gene_symbol
Caption: 200 siRNAs that most potently reduced Ki-67 expression, nine were F-box genes (Supporting Information **Table S1**)
Genes (93): ABCA8, ABLIM3, ACACB, ADAM12, ADAMTS8, ADCY1, ALDH1A2, AREG, ARF1, ASPM, ATP6V1B1, AURKA, BIRC5, CAMK2B, CEP55, CNN1, COL14A1, COL17A1, CORO2B, CPB1, CXCL11, DAZL, DLK1, DNM1, DST, DTL, EDNRB, EGR1, EIF1, EMCN, EPRS1, ERCC6L, EXO1, FAT2, FH, FHL1, GINS1, GPM6B, HAUS6, HJURP, HOXA2, HOXA5, ID4, IGF1, IL17B, ITGA7, ITIH5, KIF18A, KRT14, KRT17, LAMA2, LAMA3, LMOD1, LRRTM2, MAD2L1, MATN2, MCM10, MELK, MKI67, MME, MYRIP, NCAPG, NEDD4L, NEK2, NOVA1, NRXN3, NSG1, NVL, OAS2, OR10H2, OXTR, PAK5, PBK, PBX1, PDK4, RASL10A, RELN, RNFT2, RPL39L, RRM2, RSAD2, SNCAIP, SOX11, SYNE1, TECPR2, TNN, TNXB, TOP2A, TP63, TPX2, TRO, TRPC1, VEGFD
